Paper: PMC2795874
Gene lists read by software from the paper's tables and supplementary files (Rummagene). Names were converted to human gene symbols, whatever the organism studied; row order is not kept.

Column: 1753-6561-3-S7-S103.nxml--Gene
Caption: Table **2**  Results of FDR, SFDR, and WFDR analysis of selected SNPs for the TG phenotype from the FHS studyDOCK7GALNT2GCKRALS2GPR125BAZ1BTBL2LPLTRIB1SMARCA2PRCPAPOA5GRIK4TBCDPGLYRP2C20orf26
Genes (16): ADGRA3, ALS2, APOA5, BAZ1B, CFAP61, DOCK7, GALNT2, GCKR, GRIK4, LPL, PGLYRP2, PRCP, SMARCA2, TBCD, TBL2, TRIB1
